Paper: PMC6257911
Gene lists read by software from the paper's tables and supplementary files (Rummagene). Names were converted to human gene symbols, whatever the organism studied; row order is not kept.

Column: main.nxml--Protein
Caption: CREST and hnRNP A1, and some of them regulate NEAT1 levels and paraspeckle assembly (**Table 2**)  Protein components of paraspeckles (NEAT1 interactors) genetically linked to ALS/FTDFUSTDP-43TAF15EWShnRNPA1CRESTaMATR3SFPQ
Genes (7): EWSR1, FUS, MATR3, SFPQ, SS18L1, TAF15, TARDBP
